Paper: PMC4256923
Source: Rummagene, which extracts columns of genes from supplementary tables. Genes are given as human symbols even where the study used another organism, and not in the table's order.

Column: 12864_2014_6713_MOESM1_ESM.xlsx-mRNA_and_miRNAs-Unnamed_1
Caption: by miRNA among all disease classes. Thus, we have broadly categorized a total of 30**1**  Additional file 1: Table S1: miRNA targeted disease genes category and their corresponding number and name of miRNA hits. (XLSX 646 KB)
Genes (301): EML4 UBE4A LITAF PRKAR2A JUN XIAP MSH6 BCL3 NSUN4 ERBB2 MLLT1 SUZ12 UMPS MEOX2 UBAP2 GSTM4 RHOG PGM1 RNPEPL1 TCL1A KCNH2 ENTPD4 KLF10 TOM1 HMGA1 SLC11A2 CCN2 SDC4 ADCY6 GTPBP3 BIRC3 STRN CCND1 GFM1 KCNS3 MEF2D CEBPA SUFU SMARCA4 HOXA5 NUCB1 ALMS1 B4GALT1 NOTCH2 PAFAH1B2 MDM4 FBXW7 MBNL2 AP2M1 CDK6 MYB TRIB1 NPNT E2F3 TNFAIP3 UGT8 KLF13 MLH1 KIT PIM1 POU3F2 KDR IDH1 ATF6 DICER1 LMO2 CDCP1 CDC6 MINDY1 CAPG IFRD2 CEBPB AKAP9 JAZF1 SPTLC1 ELF4 IFIT5 LPL HADH CCN5 PTPRO PIGF QSOX2 RBMS1 ONECUT2 PTK2 ARPC1B ATP5F1B MSN BRD3 CRK EDEM1 POGK UAP1 KRAS PIK3R2 TPM3 GAK ATM HACE1 SYNE1 LDLRAP1 FGFR3 GOLGA5 SKI HK2 ITGB8 CTNNB1 PDLIM5 IGF2BP1 HNF4A REST UHMK1 SMARCB1 CYP51A1 BACE1 FOXP1 NFIB ATP1A4 PLAU TBX19 CHIC2 CD46 MYH9 GAS2L1 SLC15A4 GPAM LRP1 SLC12A2 STX7 INPPL1 EIF4A2 FOXO3 FNDC3A MSH2 KMT2A TRIM63 ADSS2 CBFB BAAT CCNE1 MTHFD2 MET TBC1D2 EGFR ADGRG1 INPP5F PAX3 TTC7A PHF20 ADAM9 ELK3 ARID2 PTPRF BRCA2 SERPINE2 MYC JAK1 LRP4 C5orf15 SKAP2 CD274 DNMT3A NF2 HOXD10 NOTCH1 COL1A1 TRMT1 CCND2 FLI1 TP53 TTC8 IMPA1 TPM4 APEX2 IBSP GLI1 PCGF5 MERTK AKT1 UVRAG PPARG ARHGAP29 CREB3L2 TMED10 UBQLN1 ARID1A SLC45A3 PICALM KIF2A NFKBIZ BCL6 PDGFRA CYP24A1 HOXA1 TCF12 TCF4 PDCD6 ATRX CDX2 FGFR2 PLAT ZNF384 APC DNM2 ERCC4 MUC1 HOXA7 PTGFRN NCAPG NPC1 NUMB SMC1A KLF2 GDAP1 KCNN4 IFRD1 IRAK3 TNRC6A HERPUD1 RAF1 EP300 PDGFB ZNF652 COIL ETS1 FSIP1 ATP6V0A1 HTATIP2 USF2 NID1 THAP4 MAFB WNK1 ARID3A CTBP1 RB1 HIPK3 BAP1 TLE4 PBRM1 DUSP5 PPIF CTSC CTBP2 MARCKS ZMPSTE24 PDK1 NIPBL ATXN7 NOVA1 JAK2 HOXA3 RYK CRELD1 GTF2H1 JARID2 AP2A1 COL15A1 TXNRD1 SMO RARA PLAG1 SEC23IP DHCR24 MEF2C CPAP AKAP12 CEP72 SLC16A9 SLC25A1 RASSF5 CAP1 NRP1 B3GALNT1 MMS19 LIN28B SET GALT MTDH AKT2 LASP1 PTPN11 SMAD1 PSMG1 MYCN PREX1 WIPF1 CDH1 PLXNB1 CAMTA1 SLC17A5 RET HRH1 HOXA9 SLC7A1 PIK3R1 MSI2 GORASP2 NRAS PHF10
